Paper: PMC11958806
Source: Rummagene, which extracts columns of genes from supplementary tables. Genes are given as human symbols even where the study used another organism, and not in the table's order.

Column: 41525_2025_487_MOESM2_ESM.xlsx-Publications_reviewed-Gene_Name
Genes (125): FLNA BBS10 CHCHD10 MYH9 MEFV TCF4 GBA1 ABCC6 CLN5 SLC25A15 MAGED2 OAT IVD MRPL39 PSAP COL3A1 HEXA RAB5IF NEB NUP214 LSM7 MECP2 PDIA3 WNT1 ACADM USP9X ACADS SALL1 GRHPR TMEM126A ATP7B ITGA2B PAX6 PLA2G6 SPTLC2 NDUFC2 WAS TUBB1 DHTKD1 APOC2 EXOC2 L2HGDH NCF1 ELOVL1 DNAJC30 GAA SERPING1 PRODH MRPS34 IRS1 CTNS UQCRH NPC1 PSEN1 SLC25A20 SLC22A5 IDUA PCSK1 PSAT1 THPO OSMR PPP1R21 SAMHD1 FMR1 NDUFB10 ALG12 OSGEP GFI1B AAAS GM2A TREM2 NGLY1 RNF220 SGPL1 ECHS1 EPRS1 ACTN4 ATP7A NAXD NKX2-1 ELANE MUC1 ETHE1 TECPR2 TNFRSF1A COG4 UPB1 ETFDH NFKB1 MT-ND6 CEBPE TAF1 DMD APOA1 LMNA FXN PHGDH ABCD1 SLC39A14 ACBD6 GP1BA UMPS NDUFAF8 PYURF ALMS1 SMPD1 NDUFA6 AARS2 ANO6 ACTN2 CRLS1 GLA GP1BB RAB27A MVK RUNX1 FCGR2B ONECUT1 PEPD RASGRP2 FLI1 FHL1 CDK5RAP2 COL1A1 ETV6
